Paper: PMC5987482 (part 11 of 15)
Source: Rummagene, which extracts columns of genes from supplementary tables. Genes are given as human symbols even where the study used another organism, and not in the table's order.

Column: 12864_2018_4810_MOESM6_ESM.xlsx-comb_NonRisk_up-Unnamed_23
Genes (1662): VMA21, SLC4A11, RRP8, NDUFAF7, KLHL20, PSTK, FPGT-TNNI3K, ATP6V1H, ELOA, MC1R, NEFL, UNC45A, AMD1, RTEL1, PAX3, RRM2, CD68, PDE10A, FST, REV3L, MTCH2, ARPC5L, ZRANB3, LYAR, ANP32E, TUSC2, REXO1, PSMC1, HPSE, EIF2AK2, DNAJB4, PHYKPL, AGMO, STAMBP, RPS4X, ATPSCKMT, GATAD2A, MYO18A, CHORDC1, GLIS3, WASHC4, FAM162A, EML6, UCKL1, REEP5, ALDH8A1, HADHA, CHURC1, ARFGAP2, PITPNA, C14orf119, CDO1, RPS26, NEU1, GPRIN3, ALG3, TKT, AP4S1, MRPL19, KRT6B, SMG8, SPRING1, CSK, SLC45A3, MRPS24, RPL4, GOLT1A, USE1, MLXIP, PLOD3, NECAP1, ATG2A, HMBOX1, RYK, PTP4A2, TRIM9, GOLPH3, VMAC, TOMM22, SKIC2, PRCC, TRIM37, ZNF622, PUSL1, VSIG1, LTB4R, TSEN15, NANOGNB, LRP12, SULF2, CPEB3, DDX3Y, GFPT1, SNRNP48, ANXA2, SLC66A3, PTPRB, HTT, RHOB, AICDA, LSM2, IVNS1ABP, RNF166, SYNCRIP, RNF43, MLLT6, DIS3L2, ACAT1, FKBP11, ANKRD40, MTHFD1, RACK1, ECE2, COQ2, AAAS, PAWR, RGMA, HOXD9, MAP4, RILPL2, PROM2, CRIM1, DMKN, DAZAP1, NAP1L2, MTMR4, TUBB2A, CHMP4A, EPRS1, SNIP1, TMX1, SLC25A38, TFDP2, MEIS1, ZNF543, SRSF5, C1orf74, C20orf203, IKZF5, PPP6R1, LIPT1, GORASP2, TSSC4, LOXL2, CUBN, SLC22A5, MESD, SOD2, BCL2L12, ZNF407, TMEM150A, PPIB, ACTG1, USP25, COQ3, ICMT, TIPIN, SERPINH1, OSBP, RNF13, C15orf61, RIOX2, ACAD10, DARS2, DNAJB12, CPSF4, EFNB2, DCAF13, PHETA1, RPLP0, GPR176, AK7, ZNF488, UTP14A, MTUS1, LDHB, WDR74, IKBIP, RCL1, SFT2D1, SAMD3, LRRC41, RBM14-RBM4, SGPP1, SLC25A6, UBL3, PDE12, WSB1, TNPO1, HYPK, ACTN4, KCNJ14, KCTD3, ZFP36L2, SAMD4A, UBLCP1, RAI14, RABEP1, INTS13, TRIM6, MNAT1, ERRFI1, DUSP7, CEP170, RBM14, MED14, ARMH4, RPL17, SCYL1, CCDC47, PEF1, INTS11, MRPS30, NCKAP5L, LRATD1, COL4A1, CCNT2, RPP25L, BAHD1, MICAL2, PROCR, BEX5, MARK1, H2AC14, TPT1, GLTP, CCDC117, PTGES3, PRMT5, DNAJC5G, HEG1, GPR135, AMIGO2, COPG1, ASIC3, ABCA13, WDR17, PDS5A, CNN3, ALS2CL, NEIL2, BAZ1B, CHST3, KCTD2, SENP3, CSDC2, SRP68, WDR41, TCAIM, NSFL1C, NCDN, ATP5MC2, POLR1C, TARS3, GSTM2, UBE3A, PDE11A, GMPS, SLC35D1, SERF2, DELE1, KITLG, POP1, SIN3A, SNX1, MTHFS, NDC1, UBE2E1, SAA2-SAA4, NEDD8, ARHGEF39, ATP6V0A2, BRD1, TRIM39-RPP21, YTHDF2, RNF2, EOLA2, ASB6, MRC2, FAT4, ACTR3C, ZIC5, EIF2B4, CCNJ, PELI1, CDC23, KRT17, RPS6KA5, TRA2A, SLC39A1, COL1A1, PIK3R3, RHPN2, SPRY1, FTH1, RPS10, KANSL1L, ASMTL, EPPK1, ZZZ3, DMWD, KPNA2, SERHL2, RRP15, MAPK7, RPS8, AMPD2, DPYD, ZP3, COL4A3, NECTIN4, S100A8, PELI3, TRIM65, PCGF2, PAAF1, UCK2, NMB, LSM11, SF3A1, ATXN7, EP300, ABTB2, PKD2L2, RORA, GALNT2, MRPS9, SRSF8, NRDC, STN1, STXBP4, KRT16, AP1M1, SPECC1, NDRG2, ABHD17A, PLTP, DBF4, VARS1, ZC3HAV1L, ANAPC1, CHRNE, CFAP69, MINK1, SULT4A1, ATG3, SLC6A15, STEAP1, AATF, MAPKAPK3, TMED10, CD44, PPP2R2B, GJB7, HINFP, FASTKD1, TRPV2, TJP2, PRDX6, PLPP1, MT2A, JADE3, DNAJC2, TUBGCP6, RETSAT, RANBP1, ITGA5, BAG2, SPRR2E, CCND1, TAF5L, DCTN4, BAZ2A, SGF29, ZNHIT1, ABCF2, PDSS2, SLC35E2B, HS6ST2, ZNF18, MMP13, SECISBP2, PUS3, GPI, DAD1, MPV17, STK38L, SCAMP2, CHCHD7, PHF7, CBX4, CEP104, PCCA, SPOCK2, ACIN1, GLT8D2, OMA1, RPSA2, RGS16, DYNLL2, LUZP1, RCOR1, CCND2, ISCA1, IRAK1, NUDT15, IGFL4, GPAA1, YY1AP1, TICAM2, MYDGF, ATF4, UBP1, GPHRB, VASH1, FKBP4, HERC4, CDH24, PELI2, CDKN2B, NOC2L, ZNRF3, S100A9, PLEKHO1, CMPK1, SF3B2, CYRIB, SPAG8, PTAFR, HOXD1, KIAA0586, XPC, WDR46, SPICE1, PYGL, ZNF99, NPHP3, EXT1, FIG4, GAP43, CXCL5, SIVA1, KIF1C, MKRN2, NEDD8-MDP1, POM121, NAGPA, FGF20, TDRD3, CAMSAP2, MDH2, UPP1, SRM, SLC46A1, RNF113A, RPUSD4, LIMK1, TCF3, MAPK1IP1L, RIOK2, UBE2J2, NIFK, HHIP, NKX2-8, MAPK1, FURIN, TSGA10, TRMT61A, DDX6, ATP2A2, SYNM, VSNL1, OTUD5, ERO1A, ANKLE1, RPL7L1, NSD3, MMP9, TEF, KCNQ2, MREG, CALML4, RPL7A, PKN2, SUSD4, TTL, ZPR1, NUGGC, FNIP1, ANKDD1A, FAM149B1, METTL13, SYDE2, SLC7A1, JPT1, RELA, SMARCC1, MRPS17, ENTPD4, INPP1, MRPL1, OSGEP, PPP2R3C, UBXN7, ATAD5, ARL5B, IDH3G, SYNGR2, KCNQ5, ZC3H10, KCNC1, MGAT1, AMOTL1, HMGN5, ELAVL1, CDC25A, SLC26A2, PXMP4, NEFM, ARF3, LMOD1, DDX39A, CNTN1, PITPNC1, STAM, ATL2, USP18, YARS1, CNOT7, COX10, ZIC2, EPHB1, DGCR8, FKTN, UBE3B, CWC22, HNRNPA1L2, ZFX, CCDC85B, CHRNA5, STK10, CCHCR1, COA7, TM2D1, ATP5MF, FAM89B, HEATR1, RAB1B, ALPP, ATP8B2, HSPA9, ACTN1, CDC42EP1, USP2, DRC2, RHEBL1, PURB, NOP56, MOCS1, GATM, BABAM2, TP53BP1, PDCD2L, CPSF6, GPN2, KLHL29, MCRIP1, CRELD2, PDCD2, BAG5, HSPH1, S100A6, ZNF12, PTRH2, PDHA1, FOXO3B, KLHL21, DHRS7, HSPD1, SMOX, RAB13, ATF1, MB21D2, DFFA, ACO1, FOSL1, CDH11, ATRNL1, ACOT2, POU6F1, HSP90AA1, GLDC, ZNF460, CCNB1, BMS1, CACHD1, NCKIPSD, PHACTR4, HNRNPH1, C12orf43, PCGF3, LPCAT3, BEST1, GPBP1L1, CLPTM1L, KLHL17, VWA8, NEK3, ATXN1, GPN3, UCHL3, EIF4A1, KHDRBS3, ZCCHC4, DEF6, ERP29, KIN, UBE2I, DOK6, CATSPERQ, PPRC1, MCIDAS, CLK4, IRGM, IMP4, KCNS3, NUAK2, FOXD2, ETFDH, SUMO3, TNPO3, ZEB1, MRTO4, REEP6, ZNF777, PBX1, ESS2, DGKQ, THAP1, MDFIC, ZNF398, IFI44L, REXO4, TOP1, RPRM, OXCT1, LRRK1, MOAP1, RBPJ, ZNF574, BSN, ERVV-1, PRKCD, NDUFS2, CYFIP2, KTN1, ZNF669, BMP8A, LTV1, LHFPL6, MRFAP1L1, LTK, TTC1, ZFR2, SMCR8, DDX21, SLC22A17, MRPL16, ZMPSTE24, BZW2, THEM6, TMEM219, RUVBL1, CERS1, FAM151B, ABHD2, KAT7, G3BP1, RNF26, NDOR1, SPNS1, RDH10, GSAP, OGT, TLL1, MFN1, ASNS, MYH3, HNMT, SLC16A12, TGFBRAP1, PRAME, PCBP1, TBC1D14, PHLPP1, TUBA1C, METAP1, KRT10, CLN6, MC4R, METTL17, DCTD, FNTA, POLH, SOX2, PISD, RAD18, THOC3, KCNQ4, CCN2, CDC123, PAMR1, MRTFA, KIF23, EMC7, TMEM86B, GMFB, AKAP8, ELMOD1, CASP7, PPP1R12B, ZFR, MACROH2A1, GMPR2, TRAIP, TSLIG3A, ADCK1, EPB41L4A, UNG, LYPLAL1, ZNF618, POU2F3, DHRS11, PWP1, ABHD5, SLC35E1, PANX1, PCBD1, DGKB, MFAP1, DUSP9, MTMR14, CTNNB1, UTP15, ST8SIA4, ATG14, HOXA13, PRPF31, NET1, TWF1, EIF3D, RPS27A, RNF31, CHMP7, DGCR2, LOXL1, ZDHHC18, SYNPO, C1GALT1, UQCRFS1, MTFP1, MAFK, KRTCAP2, ATXN3, AGR2, KBTBD3, OSGIN2, RAB9A, DENND4A, FBXL18, YRDC, RPL36AL, MARK3, CAST, CDKN2AIP, FBXO11, TYW2, GLUL, VIM, CARD8, IMPDH2, SIDT2, NMD3, METTL2B, LRAT, FGFBP3, VDAC1, CLIP4, RAB42, HERC1, SMARCAD1, MTFR1, POGK, NOL6, TAF5, FAT1, TMEM171, LARS2, MGAT2, CCDC71, POLR3GL, PPP2R5E, MYO1E, KLF4, KAT2A, SLC30A6, TENT5C, RABGGTA, ASRGL1, WASF2, STARD3, HERPUD2, MAPKAPK2, NKAIN2, WDR45B, RASGRF2, UNK, PTPRJ, UTP3, ICE2, ENPEP, NUCLEOLIN, ABCB5, CNPPD1, PDE4A, ZNF335, CGREF1, KIF1A, MAP1A, SIGMAR1, ARMC10, SNCG, SMAD3, PTK2, PTGER3, NSMAF, KLHL28, ZBTB2, SELENOI, ABCC4, SFXN1, PIGH, UBE2H, LURAP1, POLR3G, PPP1R15B, TEX14, DLAT, DRAM1, KMO, PAN3, BNIP2, DDX24, PWWP3B, POU4F1, GRK3, PCNX1, TBC1D7, DNALI1, MYG1, KCTD6, ANP32A, ARV1, NUDT9, RCHY1, HSPA5, CCL28, REXO2, PGBD3, TPM1, CCT5, DDTL, NFS1, PPFIA1, TRIM13, SMYD3, PFN2, EIF5, SLC12A8, NT5C3A, DCP1B, DKC1, PAFAH1B1, FCAR, C6orf136, GPAM, DCUN1D1, SLC35A4, RASGEF1C, ERLIN1, PHF23, PAK1IP1, EIF1B, DDHD1, RNF38, ESYT1, RAB11FIP4, GEMIN2, RPS28, HAUS4, CALD1, MIS18BP1, PRKAG2, RBFOX2, GM2A, PAQR6, ZNF511, ARK2N, SBNO2, SLC9D1, NUDT11, IK, MAF, TRAPPC3, SLC25A3, NDUFS6, ICE1, TLL2, FOXG1, CSNK1G1, RPUSD1, GIPC1, GID4, PXMP2, LRRC59, LSM12, NANS, CACNA2D1, HOXB13, NFKBIZ, ZBTB35, SOX12, SET, SART3, RUNX1T1, AP5S1, PABPC3, NCAPD2, HLA-A, CDC42BPB, LDB3, PPP2R5C, ARHGAP8, SLC39A9, IGFL3, ACOXL, DNAJC14, ANK2, PFAS, SHMT2, SMYD5, PCOLCE, UTP25, DNPEP, PHC1, SLC33A1, SRXN1, ASCC3, VPS54, LEAP2, PUS7, EXTL3, MVK, MAN2A1, TATDN2, CABP4, RTL10, CTDSP2, NOL11, FAF1, GTPBP4, GLUD2, PLSCR1, NKIRAS1, RBMS2, KRT18, RIOK1, NOAZFP, BARX2, SMG9, HDAC4, RAB21, BCL2L2-PABPN1, RNF139, IPO8, ERI3, ARSJ, GADD45GIP1, NLE1, PEG10, ARF6, WDR36, G3BP2, SH3PXD2B, NSD1, QRICH1, PLIN5, EIF1, UXS1, HECTD1, FAH, C11orf24, IGFBP5, TRMT9B, SRPRB, ZBTB17, EIF1AX, HTATSF1, SLC5A6, VAX1, HIGD2A, LRTOMT, TRERF1, PLCL1, DTD2, GRN, RLIG1, PPID, NME2, RFNG, SRPK1, EDIL3, SNF8, NXF1, ZBED8L, SSR3, RTN4IP1, ASPHD2, FANCL, SEC11C, HCN1, EEF1G, KRTAP19-1, BTBD7, COL7A1, UBR7, HELLS, CPSF2, PLGLB1, DNAAF2, ZFP69B, MRPS35, STK17A, TUFM, BUD31, ISY1, OLIG2, MTIF2, GPATCH11, LRSAM1, CA8, TMEM222, RPS29, CYB561D1, TTLL5, EIF5B, C18orf21, ZBTB40, FAM86B2, MYH9, UBIAD1, OXSR1, SLIRP, DNAAF3, RUFY3, POLR3H, TRPC5, TGFBI, HARS2, GGNBP2, CELF2, ORAI1, GTF2F1, RAB6A, MRPL2, CHST1, SNAPIN, KATNBL1, EEPD1, COX20, PRICKLE2, PCNX3, HSPA8, KRI1, AHSA1, DOK1, LEPROTL1, ZC3H8, ZFYVE26, RNF103-CHMP3, DUS2, LSG1, TMEM167A, POPDC3, GRPEL2, ZCCHC7, SLC16A10, RAVER1, SLC6A6, NAA30, PTCHD4, ZC3H15, PSMC5, KIF20A, PNPT1, ARID3B, TATDN1, PUM1, MLXIPL, CPSF7, CHSY1, RADIL, LARS1, IFI27, RSAD2, SP3, TMEM186, RPS16, XRN1, CEP152, ALYREF, SERPINA10, SERP1, MACF1, GPR50, DHX37, FAM168A, CKMT1B, RHOA, PEX13, POLE4, HEPACAM, TAP2, OTUD4, TTC31, EIF3L, CRTAM, MADD, USP6NL, REEP4, TTC27, ITPR2, DNAJB11, ABCC2, CDC42EP3, ATXN1L, SLC13A4, TSHZ2, IPO5, HDAC5, PCDH18, ARPC4, AASDHPPT, CCNYL1, DHX15, ENTPD6, PPP4R3A, SMIM13, SMG5, GINS4, KLB, MAP4K5, SPTAN1, TNFAIP8L2-SCNM1, AIPL1, FAM124A, TRIM62, LRFN4, RBFA, TNFAIP1, GPAT4, TYW1, NCAPG2, INO80, ZNF282, SLC6A8, TRIP4, HNRNPH2, PANK3, IFFO2, CDR2L, COCH, SEH1L, CTSO, ZNF410, WARS2, USP9Y, SUPT16H, MRPL10, TRPM1, TRAPPC5, MRPS5, PIP4P1, TRMT10C, EXOC8, BECN1, NFASC, HDAC8, TFB2M, UQCR10, SH3RF2, HBEGF, TSEN2, UBE2QL1, CNOT10, HCN3, RREB1, TXK, GMEB1, TUBGCP2, ZNF592, PPP2R2A, SLITRK4, USP44, OSBPL10, PTGER2, TMEM87A, AGPAT2, SAE1, REPIN1, IVD, MSL2, DCTN1, CHM, IPMK, ZCCHC12, MANEAL, CXXC5, DDX3X, PRMT6, SCN2B, FAM177A1, ZNF419, BRF2, ZSCAN5A, MEMO1, EMP1, BET1L, PARS2, C1orf159, CSNK2A3, MRPL52, ANXA2R, DUSP14, THEM4, TMEM70, PES1, LDLRAD3, CACNA2D3, FASTKD5, TRIM58, TRAPPC6B, TRPM7, SAP25, RPP38, MTHFD2, GSPT2, MRM3, VDAC2, KNSTRN, TMEM94, DDAH1, TMEM177, NBPF14, SLC2A12, SERPINB13, PDAP1, ZNF551, CASC3, RDH11, CLYBL, MTRF1, SCGB1D2, TFAP2A, BLOC1S2, XTBD1, FGB, PEMT, ZNG1A, GNPNAT1, AFG3L2, TNFAIP8, SIPA1L2, CDCA5, ZNF408, DNAJC3, PXDC1, ECHS1, DDX1, GCH1, EXOC6, RAE1, SOBP, FLNB, VCPKMT, SLC27A4, FGFR3, GRSF1, NUDC, LPAR1, WSCD1, STAT1, ALDH1B1, TMEM121B, RND3, TUBD1, CCDC71L, KIF4A, POLR2L, POLM, SNU13, DNAJC30, ARL4A, NXPE3, RPS12, PNPLA2, SACM1L, MRPL34, PPIL2, PBDC1, ACAP1, GCC1, NCBP2, STAM2, FHIP2A, SGK1, IFRD2, INHBE, SLC48A1, CDCA4, SLC75A1, CSDE1, MNT, RNF220, GFM1, RPLP2, MCOLN1, RBM19, CLTA, CYP1B1, EIF2D, PPP3R1, SLC36A1, EIF2B2, PALM2AKAP2, FGL2, ATP6V1E2, ETV4, BCL9, GNG5, CLEC4E, PIERCE1, KCTD21, AMER3, KCTD15, IPO4, TMEM147, WDR43, BAIAP2, GBP4, RXRB, RNASEH1, ZNF326, TOMM70, DDIAS, MND1, CKB, DYNC1H1, BUD23, SRRM4, NGDN, UFSP1, KRT6C, TMEM191C, SHC4, RBMXL1, ZNF124, CKMT1A, EBAG9, TRMT13, DLX1, PLA2G4A, SAAL1, PDCD11, IER3, ASXL2, SLC1A5, PRSS35, HDGF, ZNF454, PGRMC2, TTLL12, FOS, JMJD6, CLGN, ZFP69, KIAA2013, SSRP1, RCN3, RAP1A, ATOX1, MGLL, RFXANK, RASSF1, NSUN2, L3HYPDH, QRICH2, KDM5C, CPSF3, DPF2, MRPL15, SMAD7, TRAPPC12, HSPA4, EHMT2, SLC25A14, RNF19A, HSPB1, STON2, NOP58, PDE6D, ORC2, ST3GAL4, PREB, RPL28, FIGNL1, ARAP3, ATP1B2, ALAD, STARD7, LANCL1, CALCB, CRYZ, USP3, EIF3H, DDX41, ZBTB26, MED26, MAPKAPK5, PARP8, ZNF169, SDF2L1, SURF6, RAPGEF2, UBE2Q1, NLK, ATIC, ZNF416, ZNF420, NOL9, CRIPTO, TXNRD2, EGR1, ENAH, FBXW5, APBA2, SIK3, ARID1A, PERP, NEDD1, BCR, PTTG1, XPO5, ADISSP, SMARCB1, PPT2, WDR73, CNGA1, CNTD1, PDLIM3, NHP2, PI3, TCP11L2, NRG2, MTERF4, SYNJ2BP-COX16, GREP1, CD14, B3GNT4, ELAC2, BLMH, ZSCAN2, LSAMP, CAMKK1, ST13, RBM3, NFRKB, CCAR2, ELK4, GRB10, POLR1F, UQCC4, CDH7, INKA2, SMAGP, CXXC1, EIF4ENIF1, MRPL40, IMP3, NR2F6, ANAPC7, GPATCH4, MORF4L1, ZNF550, RPUSD2, COMMD4, BRMS1, SND1, GAS2L3, SP2, LIMS1, MATR3, UEVLD, AXL, SLC35E3, EDARADD, OTUD3, NPM1, WASHC2A, TLCD4, FOXI3, ALKBH1, ZNF70, TM7SF3, CHRNB4, SCPEP1, OXA1L, KYAT1, CCM2, TPPP, BTBD6, IGF2BP1, SNW1, TIPARP, C6orf89, TIMM50, NACA, FAM120C, HOXD13, SUCLG2, KRT75, RTRAF, FKBP5, RBM25, SNRPD3, SLC9B2, FLVCR2, MAP3K2, TMEM184B, PDXP, CCN1, PPA1, ZBTB5, LAMTOR1, LHX9, UTP11, SRP54, MCM4, ARG2, HAUS3, TCP1, PI4K2A, PRKAA2, CUEDC1, CYB5R1, ZGRF1, DNMBP, YOD1, SGMS2, TVP23A, FARSA, ZYX, YBX3, ZNF317, ANKH, MOV10, RAB6C, MIX23, EIF4B, NUTM2A, NLRX1, TUBGCP4, TYRO3, PTPN21, CNTN4, SNCA, ARPC3, SFPQ, TAFA5, DHCR7, FABP5, SYPL1, PANX2, GTF3C2, KPNA3, ADRA2C, CUL1, PSME2, DMRT3, FKBP1B, NDUFAF3, ENO1, TTLL4, GRIP1, RDH14, DDX55, ANAPC5, MAML1, UBAP2, PSMB5, HINT3, SLC4A7, RHBDL2, AGPAT5, ARIH2, TMEM63B, CSNK1G2, SETD3, NUFIP1, PPP1CB, AKAP7, EIF3M, PTCH2, GAB2, MXD3, PNN, BRI3BP, TRIB2, ZNF444, LRR1, PHF10, LARP1, RPH3AL, DNAJB9, PROK2, SLK, BRIX1, SLC22A15, GLCCI1, RARS1, DBN1, ZC3H7B, UBTF, CFAP418, YLPM1, NFKB1, ERF, PAK2, HSD17B1, ZNF821, MBIP, TBX1, RHOG, SNX15, PGGT1B, WEE1, NRIP3, POFUT3, METTL1, SCMH1, BCAT1, FAM53C

Column: 12864_2018_4810_MOESM6_ESM.xlsx-comb_NonRisk_down-Table_S6_Haplotype_specific_gene_enrichment_analyses_based_on_re-extracted_DEGs_of_the_CCHCR1_cell_lines_Combined_Non-Risk_downregulated; 12864_2018_4810_MOESM6_ESM.xlsx-NonRisk_up_Down-Unnamed_17
Genes (1356): DNAJB5, CDK18, MCF2L2, TMEM44, APOE, ZNF280B, TMEM45B, TMEM266, CFAP221, SFRP2, TMEM176B, SOX5, MGMT, SLC2A10, SLC9B1, COL6A1, DNASE1L2, GALNS, ABHD1, ST6GALNAC2, EMCN, ZNF135, WNT16, CYP8B1, USP54, CCDC110, ADRB1, LPL, TAF1L, TPRG1, SLC45A4, ACCS, C1S, RAB11FIP3, DNAJC25, SLIT1, MPIG6B, AGER, MAPK15, PLEKHH1, DGKH, UBOX5, OXTR, EMID1, NAA35, CARF, WNT4, USP35, NOTCH4, AGBL2, H2AC19, ANKRD24, ZNF808, RSPO3, SYN2, SRPX, GAB3, NAAA, BRICD5, GOLGA6L1, GPR85, DHX35, DEFB1, POU3F1, CFAP300, MPDU1, PLBD1, MAP3K15, BMP3, ZNF493, BBOF1, LAMA1, NMU, NPC1L1, HAGHL, SYNPO2, CFAP90, RDH12, TDRD7, SNAI2, ATP7B, CRPPA, KLF17, MOCOS, LRRC73, NOXA1, TMEM178A, PMF1-BGLAP, KRTCAP3, RLN1, H2AC21, IRF4, TLR3, ZFP42, RASSF9, STX11, PAQR4, DYNC2LI1, NANOS3, ST8SIA6, FOXA2, TEKT3, ZNF91, TUBB3, FRZB, CCDC73, C2CD4A, DEMA1, SCARA3, ZNF320, CRAT, ARMC3, HOPX, C3orf70, TM7SF2, PGM5, PPFIA3, RAB40C, CAPN5, SUMF1, ADARB2, NEK10, STON1-GTF2A1L, H2AC20, PKIG, WWOX, RIGI, CAVIN4, IGSF10, SPIN2B, SMARCA1, SYDE1, PCDHB16, CIART, SCUBE3, CNRIP1, ASB4, ASB11, ASB16, ARFRP1, DAAM2, C19orf81, LCE1D, ATP1A2, KLHL3, SEC24B, ADRA2A, APBA3, AIRE, IGSF8, ZNF813, SMAD6, PAQR5, NOL3, ANK1, NRBP2, INVS, ARHGEF5, TMEM63A, RNASE1, TMSB15B, NCCRP1, PDZD2, KCNE4, BEAN1, ZNF844, HMG20B, ZNF653, ZNF554, G6PC2, LEKR1, BIVM-ERCC5, ZNF275, ING2, KIAA1755, PCDHGC3, ZNF93, IFI16, ELMOD3, APOA1, USP51, MRO, ZNF793, VAV3, DCUN1D3, HOXA2, PRDM7, ODAD1, CA11, GRB7, IL12A, ZBTB20, AMT, CAMK2N2, ZNF611, WDR97, ARVCF, ZBTB7B, ZIK1, MAP1LC3A, GNG7, SYT16, DNER, PPP2R3B, OVOL2, PEX6, C1RL, ACE, CFAP57, PGAP3, TMEM132E, LRRK2, ZNF98, IL17RC, CARD9, DHDH, CASKIN2, BOLA2, SYNGAP1, COL26A1, B3GALT4, CSGALNACT1, CLTRN, KIFC2, SCEL, ANXA9, TRPM8, ZNF860, EPHB6, FSTL4, RNF144A, YBX2, ZNF667, RNF32, TMEM63C, ANKRD37, MAST4, VEGFC, STOML1, CCDC146, ADAMTSL3, BTBD8, IGFBP7, SYNDIG1, SHC3, HSD17B14, FRMD5, ZNF439, BOC, HRH1, PIR, H4C5, CFAP53, BFSP1, RTN4R, CDH1, GAN, PPFIA4, TRAF1, CHMP6, PRR19, ST6GALNAC3, MEIG1, TWSG1, CCNA1, MTMR8, PDE6B, SGPP2, C21orf58, CNN1, FOXE1, LMNTD1, CPXM1, KCNE3, PLK3, METRNL, B4GALNT4, GPR155, ARHGAP24, SFRP5, RRAS, RENBP, RBP4, UBTD1, MYD88, ZNF391, TNS4, NSUN7, PIP5K1B, GPR37, NOS3, APOL6, BSPRY, ETNK2, S100A16, ANKS3, FAM117B, PCP4, GSDMA, SNPH, ADPRH, PPP1R3E, RAB33A, CD8A, PLEKHG6, ZNF253, NCMAP, PIK3IP1, N4BP2L1, ING1, H2BC15, SHISA4, KRABD2, KIF16B, ARHGDIG, MACROD2, DNHD1, DNAAF19, CRYGD, LIPT2, RAB20, MAPK11, MIEF2, BOLA2B, ZNF747, ADAMTS1, H2BC14, TXNIP, ANKEF1, ZNF682, PLEC, SLC12A9, TRPM3, RD3, ZNF816, ZNF117, PNMT, BMERB1, SHF, NHLH2, CCDC87, RSPH4A, SPAG17, GFRAL, DENND2A, RILP, PLXNA4, DLL1, NBEAL1, UBE2NL, FRMPD2, STYK1, EPB41L1, ZNF862, PAOX, RYR1, SPMIP8, ST6GALNAC1, MVB12B, RIMS2, THAP8, LRRC37A, LMO2, IFT140, ZNF681, ZBTB47, EN1, CYSRT1, SLC37A4, ADAP2, DAND5, LCE1C, NINL, POLD1, SRC, ZNF160, ACOT4, ETFBKMT, DECR2, ZNF700, NYAP2, PMAIP1, ASPSCR1, HLA-DPB1, ZNF524, FAAH2, FAM162B, SEMA6B, SCUBE2, STARD10, ARMCX4, TCTN2, NAIP, TMEM217, WNK3, TBC1D16, SVEP1, ABAT, MGRN1, LAMA5, PUS10, SULT2A1, NEURL1B, CCNO, PRR27, PCDH1, DDX60, NR4A1, PCDH11X, ZNF497, CXCL1, LMTK1, PRND, ZNF688, CD70, MYL11, MPZL3, SBK1, TMEM253, TESMIN, RINL, DCDC1, IGSF11, KRTDAP, PCDHA10, CCDC180, IRS4, NR1H2, ADGRF5, C10orf67, DNLZ, PCSK9, HACD2, RHBDL3, ZNF726, ARRDC4, AMPD3, SOX6, KDF1, SPINK2, SPTSSB, KDM8, ZNF433, SLC11A1, RANBP3L, CABP5, ZNF83, SCARF2, WDR93, C16orf95, TSPAN19, SRGAP2B, RASSF2, ZNF492, FAM86B1, IL22RA1, CHRNA10, FMO4, ALKBH6, CUZD1, CLMB, DYRK3, CDH3, GFI1, SNTG2, CLEC2B, SLC60A2, HAND2, ZNF208, ACOX3, SERPINB4, THBS4, PRAF2, PLAT, ZBTB7C, ZNF518A, SULT1A1, SMN1, ILDR2, ADRA1B, COL21A1, PSKH1, PDE9A, ADGRG4, ZNF470, RBP1, AKR1C2, SLC30A10, VAMP8, LCE2C, FBN1, ACSF2, MYZAP, POSTN, ZCWPW1, ASB9, EPHX2, PRELID3A, HAAO, SLC9A7, LPAR6, STXBP6, RHBG, ZNF296, GGTLC2, ATOH7, HPCAL1, CLEC16A, PRRT1, BMPER, CNNM2, PAK3, STRA6, CDHR1, CLUL1, TP53I3, SLC4A8, IL20RB, JHY, PARVB, ETNPPL, MYLK4, EFNA3, ZNF528, TMEM74B, CLIC5, SYNGR4, ZNF724, SLC16A9, ENO4, FBXO15, CCL22, SYBU, CDYL2, KRT1, FOXD3, CIMIP2A, GK, ZCCHC18, CC2D1A, FAM149A, ZNF28, PCDHAC2, TSPAN11, SLURP1, HLA-DQB1, SACK1G, TNFAIP2, AMY1A, TUBGCP5, PSMB8, DNAJC25-GNG10, ATP8B1, SLAMF6, SLC35D2, MAP2, ADAMTS4, DENND6B, VAMP5, BARHL2, OSCP1, KIAA1549L, DNMT3A, MAMDC4, CCDC170, NHLRC4, KLF7, TMEM37, FOXQ1, NIPAL1, CAMK2B, MAGIX, WDR72, MYLK, INS-IGF2, GPR173, COL25A1, DNAAF4, CMPK2, DNAAF11, SLC44A3, FBXO36, PDK4, TFAP4, MNMIP1, LCE5A, AZGP1, CACNB1, CELSR3, STXBP1, NUDT8, GPHA2, ARAP2, CCDC40, FXYD6-FXYD2, DEPDC4, FCHSD1, CLOCK, OLFML2B, ATP6V1B1, FREM1, MINAR1, ADORA1, SLC16A13, CERS4, ISLR2, CUL7, MMP15, ZFPM1, HVCN1, ENHO, WFDC3, PKDCC, C11orf71, CFAP299, SORBS3, ADCY7, TFDP3, CCK, ZNF441, ICAM1, WDR31, CYP2U1, PRR7, PKNOX2, GRIP2, NTF3, CRB3, NTRK2, MST1R, ITPRID1, ENPP2, KIF5A, ZNF506, L3MBTL4, CFAP70, ADHFE1, NOTCH1, HOXD3, MUTYH, PRRT2, SYTL1, KCNN3, RIPOR2, STAT6, ELMO3, FGF23, CLCN5, PRR15, MPL, SORCS1, PUDP, SDR16C5, ZC3H6, ZNF584, TIFA, ZFP28, CRIP1, PPM1M, ZNF85, TRIM66, COL27A1, ZNF583, SHISAL1, MCTP2, TCEAL2, SDR42E1, RIBC1, EPSTI1, VIPR2, ODAD4, TOX, PXYLP1, ADGRB2, RAB9B, CD74, ZNF546, IGFL2, ZNF486, PPEF2, ZMYND10, H4C16, CR2, F8A3, SNED1, CARD6, H2AC18, TMEM140, NUTM2D, TMEM200B, ABCB4, ITGAX, ALDOC, CLCN6, PNPLA4, GREB1L, SLC47A1, TM4SF20, PPM1N, CYP2C18, ZNF597, RAB3A, IL18R1, AGBL3, EFEMP1, CFAP263, ZNF572, MAOA, TRAPPC14, PHACTR3, GSC, MAP6, TTLL11, ZBTB46, ENPP5, HSF2BP, NEMP2, CCDC157, NGEF, RCAN2, LRRC75A, PKP1, H4C8, PLEKHF1, OASL, DLK2, CIMAP3, HTR3A, THBS3, GRINA, H2BC18, ECHDC3, PLAC1, NR5A2, TBX4, PTK2B, JAK2, SPTLC3, MTHFSD, BTBD19, PALMD, ATOSB, TIGD4, IFIT2, FGD3, PFKL, DUSP28, STAB1, ZNF491, HTRA1, ZNF525, RNF207, KICS2, KSR2, NALCN, ZKSCAN2, SPSB2, TCEAL7, GJC3, SLC16A4, ZNF846, NEK11, DSG1, ZNF883, ZNF558, FMN1, RNPEPL1, ZNF165, KCTD19, CORIN, NOS1, PGAM2, SLC9A5, RASAL1, MAT1A, MAOB, BAGE5, ZFP41, MYPN, IDNK, NUP62CL, PRICKLE4, H2BC5, KLHL2, CISH, FHIP1A, IGFBP6, CCNI2, FAM167A, TIRAP, C1orf54, SLC25A52, ATXN7L2, RPS9, CSNK2A2, CPEB1, VPS37D, MAMSTR, PRKN, ZNF816-ZNF321P, FAXDC2, ZNF90, CBR3, RIMBP3B, LEP, HSD17B13, SERINC2, MESP1, ACSS1, WFDC8, HYAL2, RASSF4, FER1L5, DAPK2, GPHRB, LCE2B, PRSS53, RAB19, AGAP9, LY6G6C, ZNF578, BRINP2, ST6GALNAC5, POLN, CLDN7, FBXO41, TTLL3, CTSK, HS6ST3, PRAC2, UNKL, ATP2A3, SLC4A5, ADAMTS15, PDGFRA, ZNF43, CTSZ, TEX22, TMEM8B, MSH5, LY6D, APBB3, TTC21A, RAMP1, ZNF443, ZNF487, VENTX, FANK1, TRPV1, DDX25, DND1, ITGA3, ZDHHC8, HYAL1, RGS5, PDZK1, ECT2L, LAMP3, LNX2, PPP1R16A, KLRK1, KIF5C, DRC12, ZNF436, NLRP3, MTCL3, TAT, C5, CTNNBIP1, ZNF385B, TNFRSF19, DYNLRB2, PLEKHM1, HOXB8, AMIGO1, LRRC34, RAB5IF, HDX, RIBC2, ATP1B4, CD52, HDAC11, SEMA5B, CKLF, CAMKV, CH25H, OR51E2, RNF215, PLA2G4E, PAX7, NALF2, CCDC9B, DENND4C, GK3, SPATA33, FAM50B, FAS, ZNF718, MOB3C, PGBDF, SAMD9, ZDHHC23, ARHGDIB, APBA1, TRIM7, PEX11G, SCN8A, PDE4B, ANKRD40CL, BIN3, POU2F2, RABEP2, ZNF703, SS18L1, C1QTNF3, PIEZO2, DSC1, SERPINF1, ITGA7, TEDDM1, ALDH2, EFCAB5, NLRP12, TFEB, ANGPT2, ZKSCAN4, ZNF792, GRIK4, PHYHIPL, LRP1B, DYNLT2, GRAMD1C, PGGHG, MTCL2, LMBRD2, PLEKHH3, FFAR2, PCDH19, NME5, NLRP8, AKR1C1, CABCOCO1, MAPK4, ACER2, FRG2C, KPLCE, NEB, HES7, CCDC22, SOWAHB, AQP4, RPS4Y1, NFAM1, HMCN1, ZNF600, UBE2L6, C2orf42, PPP1R3C, CAPG, ACER1, PHF2, CBX8, STON1, DPH1, NTM, VAX2, FOXN4, HSD11B1L, PPP1R3F, ZDHHC22, CR1L, HCST, ZNF736, ACADS, MEFV, DNAJC4, ARHGEF35, CYP4F3, TXNRD3, SMTNL2, PGLS, RNF208, IRF5, TCEA2, ITGA11, HSD11B2, LOC728392, FCGBP, PRXL2B, HFE, CYP7B1, ADM5, SDC4, CDC42BPG, SORBS1, ECM1, CRLF1, ANKRD23, MAGED4, TUBA8, SNX21, PLAU, SCFD2, RAB27B, IKBKE, IGFBP4, SULT1C2, SPINK4, ACP3, LIF, HMSD, ZNF814, CYBB, ERAS, PRIMA1, RGCC, VAV2, DEPTOR, RAB39B, PRELP, CRYAB, VPS9D1, C4B, NHSL1, CNTFR, ITGA8, ANKMY1, LDAH, TMBIM1, CERKL, BARX1, SYCE3, TMEM250, B3GNT9, NMNAT3, ZG16, FAM110C, MATN2, TUBB4A, MAP3K12, TCN2, ZNF468, TRIM36, MISO1, ZNF225, CPNE7, TMEM182, CLCN2, LRRC17, KLK7, C14orf39, CEL, RAD51D, REC8, PRPH, PLCB2, USP20, HIP1R, C8orf34, CXCL12, STX1A, PARP14, SIM1, PRAG1, MC5R, PCDHA9, ZNF141, CTF1, SIGLEC11, PRSS3, MROH8, AVEN, ECEL1, TMC6, ZNF540, MAPK8IP3, ZBED6, HMGCLL1, EFCAB13, SYCE2, DPYSL4, FICD, AKAP19, ZNF385C, SLC10A4, USB1, AMY2B, ZNF287, MME, FBLN7, APOF, AP3B2, AK9, NAT2, RFX2, MPG, SULT1C4, CLIP3, PC, IGSF9, IRAK4, CASTOR2, CXCL17, REM2, STK32C, PREX1, UTY, C22orf23, DOT1L, RAB39A, ARHGEF25, ACP7, RIPK4, HMX2, TMEM79, RASSF7, LSS, KIAA0513, TCP10L, CFAP251, LY6K, ZNF619, LY96, SACK1B, NDST4, OLIG1, GPR78, THEM5, IQCJ-SCHIP1, ENKD1, THBD, LBX2, GARIN5A, ENTREP1, SBSN, CTU1, PLA2G6, ODF4, AKNA, EIF3C, LMO1, RNF144B, GAS7, IRF6, CCDC39, CYB561, TBC1D8B, COL6A2, UPK1A, SSH3, DDX60L, CENPI, MX1, NT5E, MYOM3, SLIT3, ZNF189, FUZ, XAB2, CYP2S1, RBKS, CPED1, EMX2, OCEL1, TMEM200C, FBXL2, TBXT, CLHC1, DORIP1, IMPG2, MACROD1, PRSS8, SPATA18, PALM, TAF7L, GADD45G, UNC5CL, SYNC, DCHS1, KCNA7, OAS3, FOXB1, TPPP3, GDPD3, MTSS1, PPP1R42, ZNF423, PIP5K1C, MAN1C1, NTS, GLI2, SEZ6L2, DAPL1, PSMB9, ZNF75D, PLEKHB1, H4C1, ZER1, ZNF878, ZNF354C, ROBO3, HSD17B6, H2BC17, LIMD2, BCL3, GDF9, GNB3, ATP8A2, LRCH3, DZANK1, BHLHE22, EOMES, ABLIM2, R3HDML, MARK4, RAPGEF4, HMX1, SERPINB9, TRPC1, TRO, CD163L1, FAM20A, ASAP3, CSPG5, TSPAN9, NKX2-3, NXPH2, CRYM, SOCS2, DMRT2, PMFBP1, HLF, GPSM1, SLC8B1, TMEM74, ICOSLG, PRR4, PPP1R26, SPACA5, ANKRD22, ZNF20, FBXL16, RAD9B, DNAJC28, HLA-DRA, MKX, H2BC11, PDE1B, SHROOM2, TAS2R20, TMEM134, MAPK8, KIAA1958, NOG, ZSCAN32, EFCAB6, ZNF239, RGS20, ZNF737, DNAH7, HIF3A, EVA1A, GBX2, MACROH2A2, HFM1, B4GALNT1, LSMEM1, PCSK4, ZIM3, CFAP61, C19orf73, PIH1D2, TMEM184A, FBXL8, PGF, KLHL24, PTPRM, TRPM6, CUX2, ZNF334, MLH3, WASHC1, MEI1, ZNF677, PHLDB3, RAB6B, DCLK2, NIPAL2, TSPAN4, RBP7, TLE6, KRT222, DYNLT2B, NRGN, UNC5B, ANKRD13D, GPRASP1, HPD, SNCAIP, PECR, RAB43, LRRFIP2, GRHL3, SRGAP3, IFI6, GDNF, MVD, HYDIN, ZNF114, NHLRC1, SOX18, AMOT, AFF3, SPINK5, H4C2, C20orf96, RBM43, CTNND2, DMRT1, KIRREL1, GPR137C, HAS2, PGBD4, WDR24, FAM156B, GBGT1, RDH16, SHD, WFDC12, TGFB1I1, NR6A1, SLC5A5, DKK3, FXYD6, DNAI7, MAPRE3, SPATA6, PLXND1, EPS8L2, H2AC1, PRICKLE3, PARP3, ABCA7, SH3RF3, MGAT5B, IFFO1, SPATA2L, MYCN, PJVK, PLCD1, LNP1, GAL3ST4, CFAP43, ABTB1, NUDT17, PLCG1
